Paper: PMC9623976
Gene lists read by software from the paper's tables and supplementary files (Rummagene). Names were converted to human gene symbols, whatever the organism studied; row order is not kept.

Column: 13148_2022_Article_1354.nxml--Gene
Caption: The longitudinal nested case–control study identified 197 novel genes, including MICAL1, NLGN1, CACNG2, ZDHHC2**3**  Top 10 significant genes harboring DMP between stable-NDR group and incidence-DR groupIncident-DR groupZMIZ1-AS1BLMPPP5D1PCDHB12FBXW7NDRG4TRIM27POLG
Genes (6): BLM, FBXW7, NDRG4, PCDHB12, POLG, TRIM27
